Gene lists read by software from the paper's tables and supplementary files (Rummagene). Names were converted to human gene symbols, whatever the organism studied; row order is not kept.

Genes (908): AACS, ABTB2, ACAP3, ACAT1, ACBD6, ACP5, ADAD2, ADAM10, ADCK1, ADGRG1, ADNP2, AFF4, AGO4, AGPAT3, AGTRAP, AIMP1, AK5, ALDH5A1, AMDHD2, AMPD3, ANK2, ANKRD11, ANKRD12, AP1AR, AP5B1, AP5Z1, APBB3, APC, APC2, APEX1, APOL2, APRT, ARC, ARHGDIA, ARL8B, ARLN, ARMCX3, ARNT, ARRDC2, ASAH1, ASAP1, ATG3, ATP13A3, ATP5F1A, ATP5F1E, ATP5PD, ATP6V0B, ATP6V0D1, ATP6V0E1, ATP6V1C1, ATP6V1D, ATP6V1E1, ATP6V1F, ATP6V1G1, ATP6V1H, ATP7A, ATPAF2, AVPI1, B2M, B3GNT9, BAG1, BBC3, BBS9, BCAR3, BCAS2, BCL2, BCL2L11, BEX1, BEX2, BEX3, BEX4, BHLHE40, BHLHE41, BICDL1, BLOC1S1, BLOC1S3, BLVRB, BMP4, BRI3, BSG, BTBD19, BTBD3, BTF3L4, C19orf12, C1orf54, C5orf47, C7orf25, CABLES1, CAMKK1, CAMTA1, CAPZA2, CASP8, CAST, CCDC122, CCDC28B, CCDC43, CCDC6, CCDC85C, CD164, CD320, CD63, CD68, CDIP1, CDK20, CDK4, CEBPB, CEBPG, CELF2, CELF4, CEP250, CERS6, CFAP20, CHCHD10, CHCHD3, CHIT1, CHKA, CHMP2B, CHMP5, CHP1, CIART, CIMAP3, CIPC, CITED2, CLCN4, CLCN5, CLCN6, CLCN7, CLDN12, CLIP4, CLN3, CLN6, CLN8, CLUH, CMTM8, CNPY2, COA6, COMMD4, COMMD5, COMMD6, COMMD9, COPS3, COQ10B, COQ8A, CORO1C, COX5A, COX7A2, COX7C, CPEB1, CPEB4, CRB3, CREBRF, CRMP1, CRY1, CSAG1, CSNK1D, CSRNP1, CSTB, CTDSPL, CTNS, CTSA, CTSB, CTSD, CTSF, CTSL, CUTA, CYB561, CYC1, CYP27A1, CYP27B1, CYSTM1, DAZAP2, DBF4, DBI, DBP, DCAF5, DCPH1, DCTD, DDB1, DDI2, DDIT3, DDX10, DDX31, DEF8, DIP2C, DIRAS2, DMGDH, DNAAF5, DNAJB9, DNAJC12, DNAJC8, DOK7, DPP7, DST, DTNBP1, DUSP1, DUSP3, DUSP7, DVL2, DXO, EEIG1, EEPD1, EFCAB10, EFHD2, EI24, EIF1B, EIF3B, EIF4A3, EIF4EBP1, EIF4H, EIF5, ELAVL1, ELOB, ELOVL7, ELP3, EMC8, ENO1, ENOPH1, ENTPD1, ENTPD6, ENTR1, EPG5, ERCC4, ERICH1, ESCO1, ESD, ESF1, ESYT2, ETS2, EVL, EXOSC3, FAHD1, FAM117B, FAM171B, FAM174C, FAM241B, FAM50A, FAM81A, FASTKD2, FBXL15, FBXO10, FBXO31, FBXW4, FEM1B, FFAR1, FFAR2, FHDC1, FHOD3, FMN1, FMR1, FN3K, FNIP2, FOSL2, FOXK2, FRG1, FRMD4A, FRY, FSD1L, FTCDNL1, FTH1, FUCA1, FUCA2, GABARAPL2, GAD2, GADD45G, GALE, GALK2, GALNS, GAR1, GART, GBA1, GCNT3, GDAP1L1, GDF15, GEM, GGA2, GHITM, GIPC1, GIPR, GK, GLA, GLIS2, GLMP, GLOD4, GLUL, GM2A, GNA13, GNAI3, GNPDA1, GNPTG, GNS, GOLT1A, GPER1, GPR137B, GPR143, GPRASP3, GPSM2, GPX1, GPX4, GRAMD2B, GRIN2A, GRINA, GRN, GSN, GTF2A1, GTF2H1, GTF3A, GUCY2C, GYG1, H3-3A, HADH, HADHB, HAGHL, HEG1, HELQ, HERC5, HERPUD1, HES1, HES4, HEXA, HEXB, HMOX1, HMOX2, HNRNPA3, HNRNPF, HNRNPH2, HOMER1, HPS5, HRAS, HRK, HS2ST1, HS3ST1, HSCB, HSD17B14, HSDL1, HSPA9, HSPE1, IAH1, IARS1, IBTK, ICAM1, ID2, IDH1, IFI35, IFRD1, IGF2R, IMMP2L, ING5, INSIG1, IP6K1, IPO13, IQGAP2, IQSEC1, IRAK1, IRS2, ISCA1, ISCA2, ISG15, ISG20, ITGB4, IWS1, JAKMIP1, JMJD6, JUNB, KCNAB2, KCNQ2, KCP, KDSR, KIAA1671, KIF6, KLF10, KLF11, KLF15, KLHL21, KLHL29, KLHL8, LACTB2, LAD1, LAMC2, LAMP1, LAMTOR1, LAMTOR3, LAMTOR4, LAMTOR5, LAPTM4B, LARP1, LARP4, LATS2, LBH, LDB3, LDHB, LGALS8, LIG3, LIPG, LIPT1, LMNA, LONP1, LRFN4, LSS, LYPD5, LYSET, LZTFL1, M6PR, MAB21L4, MACROH2A1, MAF, MAFF, MAFG, MAP1LC3B, MAP2K3, MAPK1, MAPK6, MAPK8IP2, MAT2A, MAX, MAZ, MCF2L, MCOLN1, MCRIP2, MED26, MEF2D, MEMO1, MET, METAP1D, MFSD1, MGA, MGAT1, MICAL1, MICOS13, MID1, MID1IP1, MIDEAS, MIEN1, MIMS1, MITD1, MNT, MOAP1, MORC2, MOSPD1, MRAS, MREG, MROH1, MRPL34, MRPL36, MRPL37, MRRF, MSANTD3, MSI2, MTCH1, MTCH2, MTHFD1L, MTUS1, MTX3, MX1, MYL12A, MYO10, NAGK, NAGLU, NAGPA, NANS, NAPA, NARS1, NBN, NCALD, NCOA1, NCOA7, NCR3LG1, NDUFA1, NDUFA10, NDUFAB1, NDUFB8, NDUFS6, NEU1, NEU4, NEURL3, NFX1, NHS, NLRC5, NME1, NOAZFP, NOL8, NOLC1, NOP10, NOP14, NPC2, NPL, NPM1, NPM2, NPM3, NPTX2, NR0B2, NR1D1, NR4A1, NRAS, NSMCE2, NT5DC4, NTMT1, NUCLEOLIN, NUDC, NUDT9, NUFIP1, NUMBL, NUP133, NUP210, OAT, ODC1, OGG1, OGT, OPTN, ORAI2, OSBPL10, OSBPL8, OSGIN1, OSGIN2, OSTM1, OTUD1, P4HB, PAFAH1B1, PATL1, PBRM1, PCCA, PDP2, PDXK, PDZK1, PEBP1, PEMT, PEPD, PER3, PFDN2, PGAP4, PGAP6, PHB1, PHF20L1, PHYHIPL, PHYKPL, PI4KA, PICALM, PIM1, PIP4K2C, PIP4P1, PIP5K1B, PISD, PITHD1, PLA1A, PLA2G4C, PLAAT3, PLCG2, PLD6, PLEKHB2, PLEKHG6, PLIN2, PLPP2, PMM2, PMPCA, POLR1B, POLR1D, POLR1G, POMP, POR, PPA1, PPFIBP2, PPIA, PPIF, PPM1H, PPP1CB, PPP1R13B, PPP1R15A, PPP1R37, PPRC1, PPT1, PQBP1, PRDM4, PRDX6, PRKAG2, PRKG1, PRKG2, PRMT2IP, PRNP, PRR13, PRSS22, PSAP, PSMB1, PSMB10, PSMC2, PSMD6, PSMD8, PSMG1, PTPRM, PTRH2, PUM2, PUS1, PWP1, PWWP2B, PXDC1, QPRT, R3HCC1L, RAB11FIP1, RAB17, RAB2A, RAB32, RAB3A, RAB3IL1, RAB40C, RAB7A, RAB9A, RABAC1, RABEP1, RAD9A, RAI14, RAI2, RALA, RALGAPA2, RALGDS, RAN, RAP1GAP, RASGEF1B, RBM15, RCBTB1, RCL1, REEP4, REPIN1, RHEB, RHOQ, RIMOC1, RIPK4, RIPOR1, RMC1, RNF113A, RNF114, RNF13, RNF186, RNF19B, RNF213, RNH1, RNMT, ROR2, RORA, RPF2, RPIA, RPL10, RPL19, RPL22L1, RPL23, RPL24, RPL27, RPL36, RPP25, RPRM, RPS2, RPS5, RPS6KA4, RPS7, RPSA, RRAGC, RRAGD, RRAS2, RRP1, RRP15, RRP9, RSAD2, RSL1D1, RTN4, S100A2, S100A6, SACK1G, SAE1, SAMD12, SAT2, SC5D, SCAMP3, SCD, SCFD1, SCML1, SCO2, SCP2, SCPEP1, SEC14L1, SEL1L3, SELENOF, SEPHS2, SEPTIN3, SERF2, SERGEF, SERTAD2, SETDB2, SFRP1, SGIP1, SGSH, SH2D5, SH3D19, SH3YL1, SIAH1, SIGLEC15, SIL1, SIRAL1, SIRT1, SKAP2, SLBP, SLC12A6, SLC12A7, SLC17A5, SLC19A2, SLC20A1, SLC22A23, SLC25A13, SLC25A16, SLC25A19, SLC25A25, SLC25A26, SLC25A33, SLC25A36, SLC25A38, SLC25A4, SLC25A44, SLC26A11, SLC26A7, SLC35A4, SLC35F6, SLC35H1, SLC36A1, SLC38A1, SLC38A7, SLC39A1, SLC39A6, SLC3A2, SLC41A2, SLC45A4, SLC4A2, SLC6A15, SLC6A8, SLC7A1, SLCO4A1, SMCR8, SMDT1, SMG1, SMIM12, SMIM26, SNAP25, SNAP29, SNAP91, SNN, SNRPE, SNX2, SNX27, SNX30, SNX8, SPAG9, SPART, SPG21, SPNS1, SPNS2, SPPL3, SPRING1, SPTBN1, SPTBN4, SQSTM1, SRRD, SRSF2, SRSF3, SSBP1, SSUH2, ST7, STARD13, STK33, STT3B, STX3, STX4, STX6, STX7, SUB1, SUGP2, SUMF1, SURF1, SURF2, SUV39H1, SYNJ2, TACC1, TAF5L, TBC1D14, TBC1D2, TBCD, TBK1, TCEA2, TCEAL2, TCEAL3, TCEAL4, TCEAL5, TCEAL6, TCEAL7, TCHP, TCIRG1, TECR, TEX10, TGFBI, TGFBRAP1, THUMPD2, TIMM44, TIMM50, TIMM9, TIPARP, TM2D3, TM4SF19, TMA7, TMC6, TMEM140, TMEM141, TMEM144, TMEM14C, TMEM151A, TMEM192, TMEM25, TMEM33, TMEM38B, TMEM64, TNFAIP3, TNFRSF14, TNR, TNS3, TOLLIP, TOM1, TOMM20, TOMM5, TOR1AIP1, TPP1, TPRG1L, TPST1, TRAPPC2L, TRAPPC8, TRAPPC9, TRIB3, TRIM2, TRIM21, TRIM25, TRIM37, TRMO, TRMT2A, TRMT61A, TRPM2, TRPM7, TRUB2, TSC22D2, TTC39A, TTC7B, TTLL12, TULP4, TXLNA, TXLNG, TXN, TXNL4A, UAP1L1, UBA52, UBE2B, UBE2F, UBR5, UBXN10, UCK1, UNC50, UPP1, UQCC5, UQCRQ, URB2, USF2, USP2, USP36, USP38, USP51, USP9X, UTP18, UTP20, UVRAG, VAC14, VAPA, VAT1, VDAC1, VEGFB, VGF, VPS11, VPS18, VPS26A, VPS35, VPS41, WASHC2C, WASHC4, WASHC5, WBP2, WDR25, WDR43, WDR6, WDR77, WDR81, YARS1, YBX1, YDJC, YIPF6, YIPF7, ZBTB2, ZBTB21, ZBTB4, ZCCHC8, ZDHHC3, ZFAND5, ZFP36L2, ZFYVE26, ZNF165, ZNF263, ZNF292, ZNF529, ZNF706, ZSCAN5A
Column: EMBJ-42-e113928-s003.xlsx-common_UP_912-Unnamed_5
Caption: categories, including “Lysosome,” “Metabolic pathways,” and “circadian rhythm” (Figs 3C and EV2 and Dataset **EV10**)  Dataset EV10  Click here for additional data file

Paper: PMC10620765 (part 2 of 2)
